Paper: PMC3330749
Gene lists read by software from the paper's tables and supplementary files (Rummagene). Names were converted to human gene symbols, whatever the organism studied; row order is not kept.

Column: v1.xml-Table_3-Gene
Genes (6): CYP2C18, CYP2C19, CYP3A5, F5, F9, PROS1
